Paper: PMC10160083
Source: Rummagene, which extracts columns of genes from supplementary tables. Genes are given as human symbols even where the study used another organism, and not in the table's order.

Column: 41598_2023_33928_MOESM1_ESM.docx-0-Panel_including_mutated_genes_in_PRCA_or_aplastic_anemia_or_myeloid_neoplasm_n_84_a
Caption: Mutations of diverse genes were detected in three patients (patient numbers 15, **3**)  Supplementary Information 1
Genes (41): JAK2, KDM6A, CSMD1, KDM3B, ABL1, BRAF, HRAS, DNMT3A, IKZF1, BCORL1, CEBPA, GATA2, IDH1, DIS3, GNB1, CBL, EED, IDH2, FBXW7, ETV6, BCOR, CBLC, LAMB4, BRCC3, ASXL1, CBLB, KRAS, CDKN2A, FLT3, GNAS, JAK1, CSF3R, ATRX, CUX1, KMT2A, KIT, ATM, JAK3, GATA1, EZH2, CALR

Column: 41598_2023_33928_MOESM1_ESM.docx-0-Panel_including_mutated_genes_in_PRCA_or_aplastic_anemia_or_myeloid_neoplasm_n_84_a_1
Caption: Mutations of diverse genes were detected in three patients (patient numbers 15, **3**)  Supplementary Information 1
Genes (42): MPL, POT1, PPM1D, SRCAP, PRPF8, NF1, RIT1, U2AF1, TNFAIP3, PHIP, SMC1A, MSR1, PIGA, PEG3, PTPN11, TET2, RAD21, PDGFRA, SETBP1, SF3B1, RUNX1, ZRSR2, SH2B3, NRAS, PTEN, PHF6, STAG2, SRSF2, SLC20A1, RBBP4, SMC3, STAT5B, RAP1A, SUZ12, TERT, NOTCH1, STAT3, WT1, NPM1, HOXC9, TP53, MYD88

Column: 41598_2023_33928_MOESM1_ESM.docx-0-Hematologic_malignancies-related_panel_n_103_b
Caption: Mutations of diverse genes were detected in three patients (patient numbers 15, **3**)  Supplementary Information 1
Genes (53): SMC3, SMC1A, ARID2, BCOR, CD58, APC, DNMT3A, DDX41, SH2B3, TRAF3, B2M, GNA13, TNFRSF14, TNFAIP3, ATM, SRSF2, FBXW7, EP300, ARID1B, KMT2A, CHD8, CCND1, DIS3, ZAP70, GATA2, EZH2, CARD11, KMT2D, CD28, PHF6, ASXL1, MYC, KIT, KDM6A, TET2, STAG2, CREBBP, TP53, U2AF2, RAD21, ZRSR2, ETV6, LUC7L2, BCORL1, RB1, WT1, NF1, IKZF1, PTEN, NRAS, CUX1, CD79A, RUNX1

Column: 41598_2023_33928_MOESM1_ESM.docx-2-ABL1
Caption: Mutations of diverse genes were detected in three patients (patient numbers 15, **3**)  Supplementary Information 1
Genes (27): BRAF, CDKN2A, JAK1, GNAS, BCORL1, JAK3, IDH2, HOXC9, ETV6, ASXL1, FLT3, ATRX, GNB1, GATA2, GATA1, CBLB, CBL, KDM3B, DIS3, JAK2, CALR, IKZF1, CSF3R, BRCC3, EZH2, FBXW7, HRAS

Column: 41598_2023_33928_MOESM1_ESM.docx-2-KIT
Caption: Mutations of diverse genes were detected in three patients (patient numbers 15, **3**)  Supplementary Information 1
Genes (27): SMC3, PTPN11, SMC1A, PPM1D, MPL, PHF6, WT1, PDGFRA, POT1, SRSF2, ZRSR2, PIGA, TET2, SLC20A1, MYD88, PHIP, RIT1, RAD21, SRCAP, SETBP1, SF3B1, PRPF8, PEG3, NRAS, RAP1A, NOTCH1, RBBP4

Column: 41598_2023_33928_MOESM2_ESM.xlsx-Supplementary_Table_2-Unnamed_2
Caption: cell aplasia (PRCA, n = 3), T-cell large granular lymphocyte leukemia (T-LGL, n = 2**5**)  Supplementary Information 2
Genes (69): DIS3, STAT3, STAG2, PTEN, TET2, PRPF8, CUX1, TP53, KIT, SF3B1, U2AF1, ABL1, PDGFRA, SMC3, KMT2D, FBXW7, KDM3B, TERT, SETBP1, NOTCH1, SRCAP, CBL, HOXC9, BCOR, FLT3, RAP1A, ATRX, NPM1, NRAS, KMT2A, PPM1D, BRAF, IDH2, CALR, KRAS, ASXL1, RAD21, KDM6A, PHF6, JAK1, RUNX1, PEG3, TNFAIP3, LAMB4, STAT5B, WT1, PIGA, JAK3, ZRSR2, MPL, SUZ12, CSMD1, ETV6, GNB1, IDH1, BCORL1, POT1, CBLC, SMC1A, MSR1, PTPN11, EZH2, SH2B3, NF1, DNMT3A, BRCC3, RBBP4, ATM, JAK2

Column: 41598_2023_33928_MOESM2_ESM.xlsx-Supplementary_Table_4-Unnamed_2
Caption: cell aplasia (PRCA, n = 3), T-cell large granular lymphocyte leukemia (T-LGL, n = 2**5**)  Supplementary Information 2
Genes (28): NF1, NPM1, STAT5B, KRAS, CUX1, ATM, MSR1, TNFAIP3, TP53, U2AF1, SH2B3, PTEN, CEBPA, STAT3, KMT2A, EED, IDH1, CSMD1, RUNX1, BCOR, DNMT3A, KDM6A, TERT, STAG2, SUZ12, KMT2D, CBLC, LAMB4
